Paper: PMC5577272
Source: Rummagene, which extracts columns of genes from supplementary tables. Genes are given as human symbols even where the study used another organism, and not in the table's order.

Column: 41598_2017_Article_10359.nxml--Gene
Genes (6): RPL13A, PTGS2, CXCL9, CXCL10, IDO1, IL6
